Paper: PMC10860514
Gene lists read by software from the paper's tables and supplementary files (Rummagene). Names were converted to human gene symbols, whatever the organism studied; row order is not kept.

Column: jneuro-44-e0778232023.nxml-Table_2-Gene
Genes (9): CCL3, CXCL1, CXCL2, IL6, MLKL, MMP9, NLRP3, PPIA, RIPK3
